Paper: PMC8382982
Gene lists read by software from the paper's tables and supplementary files (Rummagene). Names were converted to human gene symbols, whatever the organism studied; row order is not kept.

Column: DataSheet_1.docx-4-Cytokine; DataSheet_1.docx-5-Cytokine; DataSheet_1.docx-6-Cytokine; DataSheet_1.docx-7-Cytokine; DataSheet_1.docx-11-Cytokine
Caption: DHF and DSS were observed in most primary infection cases (see Tables 1 and **S1**)  Click here for additional data file
Genes (7): CXCL10, CXCL8, IL10, IL17A, IL2, IL4, IL6
